Paper: PMC11662494
Source: Rummagene, which extracts columns of genes from supplementary tables. Genes are given as human symbols even where the study used another organism, and not in the table's order.

Column: 13023_2024_3456_MOESM1_ESM.docx-0-Disease
Genes (9): TBP, ATN1, CACNA1A, PPP2R2B, FXN, TWNK, ATXN1, ATXN7, ATXN3

Column: 13023_2024_3456_MOESM1_ESM.docx-0-Gene
Genes (9): CACNA1A, FXN, ATXN1, ATXN3, ATXN2, TBP, ATN1, ATXN7, PPP2R2B
